Source: Rummagene, which extracts columns of genes from supplementary tables. Genes are given as human symbols even where the study used another organism, and not in the table's order.

Genes (10): F7, F8, F12, F3, F10, F5, F2, F9, F11, ATP5PF
Column: 12917_2020_Article_2297.nxml--Name
Caption: V. anguillarum, V. vulnificus, V. harveyi, V. mediterranei, V. shilonii and V. cholera (Figure S**1**)  Primers and probes used in this studyF1F2F3F4F5F6F7F8F9F10F11F12RProbe 1Probe 2AlgF1AlgR116S rRNA-F16S rRNA-R

Paper: PMC7057676
